Paper: PMC9267555
Source: Rummagene, which extracts columns of genes from supplementary tables. Genes are given as human symbols even where the study used another organism, and not in the table's order.

Column: ijms-23-07470.nxml--Non-
Caption: thyroid carcinoma (PTC). Details on the sample series, including histo-pathological information, are shown in **Table 2**  NTRK-rearranged thyroid tumors and NTRK fusion-negative controls. The methodology of NTRK fusion detection and the identity of the partner gene, if known, are reported. In cases negative for NTRK rearrangements, the detected driver genetic alteration is indicated. Histological diagnosis has been reported for each tumor. In cases of papillary thyroid carcinoma, the variant has been also indicatedunknownTPM3ETV6SQSTM1/
Genes (6): ALK, BRAF, NRAS, HRAS, RET, PPARG
